Paper: PMC11613871
Gene lists read by software from the paper's tables and supplementary files (Rummagene). Names were converted to human gene symbols, whatever the organism studied; row order is not kept.

Column: mmc1.pdf-3-Gene
Genes (12): ATM, CDH1, CDH23, DICER1, FBN1, MTOR, MYH7, PALB2, PTEN, RUNX1, UBE3A, USH2A
